Paper: PMC5737955
Source: Rummagene, which extracts columns of genes from supplementary tables. Genes are given as human symbols even where the study used another organism, and not in the table's order.

Column: pone.0187339.s001.xlsx-Protein_profiles-Unnamed_0
Caption: SEM. All the raw data underlying the obtained results can be found in the **S1 File**  Raw data.(XLSX)  Click here for additional data file
Genes (7): NDUFA2, UBA7, DIO2, USE1, PLEKHM1, C4A, C2
